Gene lists read by software from the paper's tables and supplementary files (Rummagene). Names were converted to human gene symbols, whatever the organism studied; row order is not kept.

Genes (375): HNRNPM, WIZ, SERBP1, RBM27, GOLGA4, IGF2R, SAFB, RBMX, STAU2, GPRC5C, NFAT5, RAB11FIP5, ACBD5, SPTBN1, BCAR3, RPS6KA1, PSIP1, EI24, UBR5, YBX3, TRIO, EPB41L1, MTDH, CDK7, AKT1S1, MYCBP2, TRMT10A, PPP2R5D, CAMK2D, TCOF1, HEATR6, NUP153, ARHGEF18, PPP6R3, PTK2, AIMP1, NDC80, TSC22D2, TMF1, PARP4, C9orf78, SRP72, POLD3, DBN1, ARID4B, OSBP, TP53BP1, BOD1L1, SRRM1, SHROOM3, STAG2, TPD52, AP3D1, UBL4A, PDS5A, MYLK, NKRF, GTF2I, LIMA1, SAP30BP, ERBIN, MYPN, AHNAK, YTHDC2, SRSF1, CAMSAP2, SRSF10, MYO10, SYNE1, BCOR, TAGLN2, SAFB2, REEP4, ARFGEF2, CHEK1, PI4K2A, ATL1, CDC5L, RICTOR, SRRM2, LUZP1, REXO4, LASP1, DEK, CD44, CTNNA1, EPS15L1, SLC7A2, FNTB, EIF4B, COBL, RRP1B, ARFGEF1, LRRC8D, RAI14, SMC1A, WDR48, MPRIP, SRSF7, SHC1, ANKZF1, RANBP2, SCYL1, FLOT1, PPP2R5E, BRI3BP, NDRG1, ATAD5, GTF3C4, CLIP2, LMO7, CDKN2AIP, POLA2, ARFIP2, PTGFRN, U2SURP, SRFBP1, TMPO, DNTTIP2, DDX5, LNPK, NASP, PPAN, DSP, CNP, WASHC2C, ANLN, DDX39A, SH3BP4, SEC61B, YTHDF2, MARK2, SMARCAD1, LIMD1, MAPK3, WDR4, SMG1, AHNAK2, RBM34, HNRNPC, RPRD2, ACSL4, ACACA, SVIL, SLC38A2, NCOA5, CHD1, AKAP1, MAP2K6, CCNL1, ARPC1B, NHEJ1, CMTR1, SCRIB, UBE2O, PFKFB2, NCOR1, AKAP13, MUC13, TMEM41B, RER1, MKI67, LAMTOR1, ZNF106, ATRX, RABGAP1, MPHOSPH6, RASAL2, KTN1, TACC1, EIF4G1, BLM, SEC22B, BAIAP2L1, ANKRD52, SEC16A, TFIP11, THRAP3, TMOD3, MPDZ, YIF1A, UGP2, NUMA1, OSMR, CAAP1, MCM3, GTF2F1, DOCK5, PRRC2B, PCM1, HNRNPA1, ABCC5, SCAF11, VAMP7, ARHGEF10, EHD2, CCDC88A, SLC12A4, CGN, SOS1, ZNHIT2, PDXDC1, NES, SND1, MSH6, SACK1H, NDRG3, RBM15, PLIN3, CHD3, PEX1, ZMYM4, VAPB, SCAF1, S100A11, CXADR, AKAP9, RANGAP1, CSNK1D, RRP12, WWC1, FMNL2, ZFC3H1, MED12, SF3B1, MPZL1, DLG1, HNRNPH1, TOP2B, NCOR2, PDCD4, NCK1, PPP1R13L, HTATSF1, SNX2, STK39, PHF14, POLR1F, HDGFL2, MAP7D3, PIK3R4, NHERF1, LRWD1, H2BC13, PRRC2C, EPB41, PHLDB2, NDC1, STAT3, APC, IWS1, SYNPO, NELFE, SETDB1, ICE1, STT3B, GIGYF2, RNF25, EHBP1, NIPBL, NCAPD2, AFDN, ARHGEF11, NDRG2, LRRC47, TSC22D4, ZNF446, RPL34, PARD3, APOL2, FLNC, POLR2A, MTA2, TJP2, USP9X, SOWAHC, RANBP3, GIT1, DDX39B, RPUSD2, PPP1R12A, CTNND1, LIMCH1, CLIP1, PHF3, SON, HNRNPLL, MAPK1, MET, VAMP3, LARP1, ACIN1, PCYT1A, MOCS2, BPTF, DLGAP5, SYNRG, PHAX, CENPB, EIF3A, MAPRE1, KIF3A, AHCYL2, WAPL, EMD, PCNT, TXLNA, LMNB2, PCSK9, GPRC5A, ARHGEF2, RAB7A, EPS8, PAK2, GYS1, TOP2A, RXRA, CUX1, STK10, ABHD16A, STIM1, PBRM1, VANGL1, RANBP10, FNBP4, MMGT1, PLCL2, ZFP36L2, RELCH, EIF2A, OSBPL11, MIA2, GSK3B, MISP, DBNL, NUP214, BCLAF1, KLHDC4, TRIP11, DFFA, AHCTF1, COPA, LSR, GOLM2, PSEN1, CHD4, RAB11FIP1, MFF, TPR, EXOSC7, MAP2K2, FEZ2, ZNF185, PLEKHG3, SNTB2, CEP170, GOSR1, FAT1, SET, RPL3, ZC3HC1, BCKDHA, RIF1, SCD, ARFGAP3, NHSL3, ZDHHC5, SH3KBP1, LMNA, FTSJ3, PALLD, NFKB2, SHTN1, FKBP4, FHOD1
Column: ppat.1011005.s013.xlsx-Table_S6-Unnamed_7
Caption: increase and 60 proteins and 64 phosphosites with a 1.5-fold decrease (Fig 5A and **S6 Table**)  The differentially expressed phosphorylated proteins between two groups.(XLSX)  Click here for additional data file

Paper: PMC9728880
